Source: Rummagene, which extracts columns of genes from supplementary tables. Genes are given as human symbols even where the study used another organism, and not in the table's order.

Genes (2003): RANBP9 MAPK9 SPTBN5 DHX9 SLC4A1 METAP2 COL4A5 STK26 CPA3 DGKI ARCN1 CDC42BPG EEF1E1 CDNF IARS2 AHSA1 GOLPH3 MACO1 ZCCHC13 ADK POLR3C ADAMTSL1 MMP14 RGPD8 DNM1L ETFRF1 VPS4B TARS2 AUH GOLPH3L KIF27 PPAT ENDOU PAFAH1B3 ARHGAP10 TUBGCP3 MKNK1 FADS1 DRP2 DGCR8 ACSS2 CARS1 SLC1A6 PXDN WDR18 CPS1 MAPK8 SYT11 PPP1R27 RYR3 LAS1L FCHSD1 DHX32 SUPT16H PHF2 MITD1 FASN CTPS1 MEGF9 PRKG1 GNAO1 RFC3 METTL27 RTN1 CEP89 SUGCT CYP27A1 PPIL6 ARID1A PLK2 HSPA14 SLC4A2 ITSN2 DAP3 EEF1A1 ANKHD1 SMARCA1 CORO6 IK ACTRT3 RBM45 UTP25 GPAT3 SEC62 EIF2S2 EIF4A2 DCTN4 ARPC1B CYB5B ECHS1 ESYT2 PHYKPL DYNC1LI2 ZC3H14 RPA1 INPP5F ZCCHC9 TGFBI CPSF4L PICALM RPRD1A MRPL46 RBM27 ASF1A SLC4A8 DNAJC7 CAMK2D MRPL55 HEATR1 SPRTN TNNI3 PRDX4 CREM AK4 CASP7 OAT ELAVL2 CRISP3 TNNI1 NMT1 ME1 EPPK1 TTLL4 LPIN3 EMC2 PRKRA PIP4K2B R3HDML PPP2R5C MPP7 SYTL3 MTO1 TRMT112 PPP2R3B SMNDC1 RBM41 COPS7A MAT1A CASP6 NCBP2 MDGA2 DMTN DNM1 SDHB RXRG AMPD3 GNAQ TRMT6 RANBP10 USP13 GALNT8 EARS2 GTF2E1 KIF5C FRMPD4 MMP1 EIF2D AFG2A FLNA ZNFX1 PRPSAP1 LRRC59 MMP25 THOC2 HNRNPDL EIF2S3 AP1G1 COPG2 NCDN SCFD1 TNNT3 RBMS1 ALDH8A1 CELF2 CCDC13 NACA2 KIF4A ARHGAP35 API5 KDM2A DDX47 IVD NOMO2 ERCC2 SREK1 CUL4A FAR2 PSMC6 RASSF4 MYO5B BCL7B ITCH RGPD3 MMP23B SEC22B PTRH2 UBE2N SLC27A1 PRKD2 ARPC2 ZMYM3 FRG1 HDAC1 CTSZ ELP6 NT5DC4 ADD1 NDUFA12 ANGPTL3 POLD1 ACOT13 DGKZ KIF24 MTIF3 CDC42BPA DNAJB11 ADAMTSL3 MAD1L1 CSTF1 KRR1 MPHOSPH6 H3-4 WDR44 SARS2 MANF BCL7C SUB1 CD209 WASHC3 AFG3L2 ACO1 GMPS PLK3 LNX1 DNAAF2 ARAP1 TIMELESS MPP4 UBE2F ARHGAP18 ACSS1 XPO1 KPNA1 PTS LAMB1 CTAG2 MAP2K3 MSN NSUN3 CPT1B DDX3Y SEH1L MYO1B AP3M1 HTATSF1 SYT1 CAPRIN1 SEC61B TRMT1 DHX57 CSNK1G2 PURG CDC14B GALNT15 SLC1A7 PRRC2A MYH11 PPP2CA AGAP4 BUD23 B3GAT1 BMX ABHD16A DHX38 GMPR2 ZNF598 PRKAG2 SVIL ZNF280D ATP5PO COL4A3 DAZAP1 RAD21 FLNC H3C6 SPTBN1 EIF2B1 GNAI1 RNASEH2C RBBP4 JMJD6 PDCD6IP ATP6V1G3 TXN TOP3A DIP2B MAK16 PSMD12 CBX4 NT5DC2 FBXW11 ATP6V1E2 CRISP2 RRP8 FERMT3 PPP1CA MYO1E DUS3L MTCL2 CTPS2 PFKFB3 PDIA4 FUBP1 HNRNPH2 AMPH DMXL2 MYH1 EIF2B2 PAIP1 HIVEP3 ZNF462 EDF1 TXNDC8 CPT2 XAB2 QKI SLC1A3 MAP4K5 BRPF1 POLR2J3 DNAJB1 PRPF39 NOL10 BLTP3A HEXB EHD2 CDK9 DNAJA1 UQCRC2 SEC23A OPHN1 SF3B2 CSDE1 TCP1 PARD6G PSMC5 DMXL1 EIF3B ACTL6A EIF2B5 SLC1A1 CCDC47 FNDC3B RBM12B XRN1 MDN1 ABI2 EXOSC5 MAEL PXDNL ZMYM5 LIN9 MTMR12 RSU1 POP1 RBM14 AGAP3 DNAJC10 PSIP1 MCAT MTHFD1L ANGPTL4 UBE2H SAP130 GEMIN5 PDK2 UGT2B7 ACOX1 DUS2 SCD5 TARBP2 CPO COPB2 R3HDM1 SSBP3 MMP16 KEL FCN1 PIP5KL1 TINAGL1 RRM1 UGT8 TXNL1 PPP2R1A WASHC2C SDF2L1 NOP14 NARF GRSF1 NAP1L5 UBE2NL MAPKBP1 NPM3 DICER1 MAP1B CTSV PGLYRP4 SART3 EIF3D AGAP2 KIF21A BLM MICOS10 PPP1CC GATAD2B ATP6V1D EVPLL SEC22C EEF1A2 DNAJB13 CRISP1 TXNDC2 PIP5K1B KHDRBS2 EIF3CL CBX8 PPP1R3D CARMIL3 NGLY1 DDX17 PWP2 LAMC2 GLUD1 PARVB MYH3 HNRNPA3 PIP4K2A EIF1AX ACSBG1 LOC400499 PRKAG3 PI15 PPEF1 OTUD6A UBE2D3 STK24 PARD6A PRKCB CRY2 CORO2A DDX23 RALBP1 STON2 KMT2C IDH3B HIVEP2 CELF1 HSPB1 LLGL2 ALDH18A1 RIOK2 SYT7 GLIPR1 ECPAS COPS2 SPRYD3 CENPA GCN1 SRPRA ADAR TSLIG3B DMPK GALNT3 FASTKD4 SMC3 TUFM UTP20 MTMR1 SLK COPS7B MRPS28 CAPRIN2 ROCK1 ATL2 EIF1AY UPRT ZNF281 ISCA1 CADPS PACSIN2 CAB39 ASF1B PTPRT ACTBL2 PGAM5 DRG1 PSMD3 ELAVL3 ASPM WWP1 EIF3E AMT ARHGAP5 CCT3 HNRNPF PLS3 ERAP2 NAA16 DUS1L NOL12 ZC3H15 SMARCD3 UGT2B10 CLEC3B TNNI2 NT5C2 PRKCZ SLIT3 KIF21B THBS4 ABI1 ARRB1 SMARCA4 IMPDH1 ZBED1 ATP6V1G1 ANK3 PELP1 CSNK1D B3GAT3 DESI1 PIWIL1 COMP TPTEP2-CSNK1E MTCL1 PSMD13 MAGT1 GAPDH TUBD1 AMPD1 LARGE2 H3C2 DNAJC9 THOC5 ACADS HSP90B1 SCP2 RBM10 AMPD2 ACTB MAMDC2 TAOK1 CPOX NDRG2 WNK1 UGT1A1 ABCF2 GSPT1 RANGAP1 PLCB4 WASF1 DCTN6 SMN2 SPTB EED HPSE2 TIMM23B COPS5 LSM12 CLK2 SPTBN2 PRKCG ATL1 HDAC3 HEXA UGT1A9 PAF1 ISY1-RAB43 SEC16A GTF2F2 PPIP5K1 DCAF13 THBS3 RFC2 SYT8 P4HB ACACB SRSF12 HNRNPH1 G6PD SUV39H1 FLNB PHOSPHO1 MEF2C LAMA1 UGT2A3 APOO MORF4L2 CHMP5 MCM4 COPE KDM5D OSBPL5 PSMD7 PPEF2 NDUFS2 CSNK1G1 PRKCI ANGPTL5 SYT2 PES1 IBA57 AARSD1 STK11 TCEA3 AGAP6 RGPD2 KIF2C ABCF1 NCBP1 RTN2 MACF1 SLC1A2 UBR5 BPHL PPP2R2C NVL PPIH SMG5 PRDX2 TBXAS1 HNRNPA0 UGT1A10 MTA1 SLIT1 SLBP EHD4 FH EXOSC3 CHMP1A SUV39H2 QRICH1 BAZ2B WDR5B EFTUD2 ELP3 REPS2 LOC102724159 TUBB3 STAG2 POP4 ANKHD1-EIF4EBP3 BORCS8-MEF2B ARR3 DNM3 RRP12 UBE3C CELF6 GFPT1 FARP2 PLK1 WASHC2A EIF2B3 FTMT TOMM20L EIF2A RANBP6 HSPB6 TUBB6 NDUFAB1 FHL2 RTN4 CDK5RAP3 KIF5B UBE2O MYEF2 INCENP SSR2 ALDH1L1 SEC24D SLC12A7 GRHPR SLC4A3 DUSP2 PFKFB4 MYH10 PXK OARD1 SBNO1 RBM15 PRORP SSBP2 HSPB2 STON1-GTF2A1L MMP24 CBX3 CHAF1B TBL3 ATP6V1F EXOC5 CORO1A GID8 GSK3A UCKL1 UGT1A3 UGT1A8 MCM10 CC2D1B HMGB3 SMYD4 HSPB8 PUS1 MMP19 CHD3 SLC25A13 MYO6 PCID2 PDIA3 RPRD1B EXOSC4 PACSIN1 MICAL3 LIN7C NIPSNAP1 DBR1 RANBP2 PPP1R12C PARP1 ZMYM6 PIH1D1 BCKDHB REC8 DHRS4 GALNT4 FCN2 VTN ESYT1 POC1B-GALNT4 KLC2 RFC1 CTSL SLC25A18 HPX AP2S1 CLEC4A PDK1 CMPK1 MRPL23 PRDX3 CYP3A4 HECTD1 IGFN1 STAU2 CHIT1 CBX5 SIN3B PUF60 TXNDC5 PPP2R3C PYCR3 STRBP GNB3 MTMR10 KDM2B INPP5J LIPM ANKS6 WWP2 CORO1C HM13 CCT6A EIF3I RPAP3 UBE2M SETDB2 HDGF IPO5 HSD17B10 TRMT1L HSD17B4 NT5DC3 CNBP PTGES3L-AARSD1 AP1B1 EXOSC1 HNRNPAB PHKA2 PPP2R5D SNED1 MPO TAF1B HEATR6 MSH6 SDAD1 MRPL40 RWDD4 MAP1A POSTN LIN7B KHDRBS1 DOCK10 TUBB1 GALNT6 RBM5 SLC12A5 CYFIP2 CPSF4 AQR RASSF6 PRKAR1A MYO3B POLR3D SCD MRM3 HBS1L PDF STAG1 RNF40 MAD2L1 AGAP9 MYO1G PAM16 UGT2B4 ILF2 WNK2 LPO ARRB2 PI16 CBX7 SYN3 EIF3M RBMS3 MRPL48 DQX1 KMT2D MYCBP TUBB4A ATF1 NPM2 PIWIL2 LONP2 CLK3 SUCLG2 METTL16 CUL1 SLC25A12 GNB1 TCF25 UFC1 LARS2 ABI3 PAPOLB GNAI3 VPS13C PPP2R2B DHX36 LAMA3 ACOX3 SLC4A10 EPX MAP4K2 MYO1D FUBP3 RCC1 AP4M1 CSTF2T SQSTM1 PRKCA SKP1 TDRD15 ENTPD5 DNAJC19 HNRNPH3 PLEKHF2 VARS2 CRY1 WAS CCT8L2 UCK2 PRRC2B MICAL2 ACSBG2 POLA1 AGAP5 TUBG1 HSDL2 LAGE3 ABITRAM ATRX DIP2A SYNE1 CLUH CASP3 MSI2 KIF23 PAFAH1B1 FRMPD1 PSMD8 ABCD2 ILF3 NFS1 LIN7A FIBP CREB1 MEF2D SETDB1 ACOX2 NDUFA5 UGT2B28 RDH11 PYM1 RDH12 EIF2S1 SPTBN4 BTF3 BCL7A SIAH1 PSMC1 ECHDC2 LAMB4 MARS2 COL4A2 MYO5A WDR3 CTSW PTPRE ACTG1 PRRC2C MYH7 H3C13 FBXL6 DENR GNA11 MEF2A MICU1 SAG FCER2 WBP11 CADPS2 MTRES1 RXRB NDUFV2 CTAG1A TDRD1 CUL4B HDAC2 PRSS16 H3C8 MICAL1 POLR1C MRPS33 SND1 VPS13A COL4A6 SEC24C LIPF PDCD11 MAP2K5 CDK5 LSM3 SRSF11 EWSR1 CDKN2AIP HSPA4L CHD2 GALNT1 TCEANC BRAP LOC102724652 AP2B1 GLG1 CDC14C PDK3 ELP5 GIGYF2 MYH15 BCAS2 AK5 C2CD2 IREB2 PRPF19 CHMP4B CDK2 SURF4 SMARCC1 ABHD16B GNA15 FYCO1 NAP1L4 COPG1 CPA2 CHD4 PTPRM DNAJC2 MMP26 CAAP1 WASF3 STX5 MCM5 TSFM PSMD4 EHD3 EIF4H DNAJB4 ZMYM4 ADISSP LMNB2 SLC1A5 SLC4A7 SLC1A4 CRYAA PURB NAA35 NARS2 NCKAP1 ANKRD17 CHMP4C ARHGAP42 ZNF207 SEC61G ABCD1 CEBPZ GALK2 PAPOLA NAA11 RGPD4 MEF2B ABLIM1 SNW1 EIF4G1 LAMC1 MYH4 BTK CIAO3 SNAP91 GNAT3 TAF15 SNRPA TUBB4B PPOX KHSRP VRK3 SUPT5H YARS1 FDXR ELP1 WDR36 SLC25A10 FADS3 MAP2K4 DIS3 OSER1 MYH9 GNAI2 LSM8 DMD UCK1 ETFA RGPD1 COPA SACM1L LLGL1 PARG PRPF8 SRSF8 AK3 KHDRBS3 NAA20 THOC7 SMARCD1 PRKAR2B TACO1 UCHL5 ACOXL GLIPR1L2 MORN1 IMP4 NAP1L3 G3BP2 ME3 LPIN2 ELP4 MSANTD1 CHD1 TSR1 DHX30 TRNT1 STRAP MAP2K1 SMC1A DST UFL1 ABCD3 DIP2C UBR4 PURA DNAJC21 MCCC1 PPP5C MPP2 CSNK1E NCBP2L PRKD1 FAR1 PLEKHF1 SETD3 PPP2R5E SLX9 CES4A HTT ACTL6B OBSL1 SEC23B RTRAF RIOX2 DGKQ TCEA2 ANK2 ISY1 PINX1 PRKCE LNX2 FERMT2 PGLYRP2 AAR2 COPS4 CDA TDRD9 CHD5 H3C11 TMEM214 FUT8 ADD3 SERHL2 TCEA1 DIS3L GTF2F1 SNRPA1 CDC14A CDC5L CHIA PFKFB1 RBM15B XTBD1 MYH6 COPB1 MCM3 CRYZL2P-SEC16B NOA1 HNF4G DCAF7 DUSP5 STK25 ARHGAP28 SVEP1 TUSC3 HNRNPM RECQL STAG3 GULP1 UGT2A2 CTSO KLC1 MARK4 ACTR6 DCAF11 MCM7 MYH2 TDRD6 CYP11A1 UGT1A4 PLCG2 NSF PIK3C2A CTSH ATP6V1E1 DNAJC13 RBM4 CYFIP1 B3GAT2 CAB39L DOCK11 RASSF2 LARP7 PARD6B CDC42BPB CSNK1G3 HNRNPA1L2 VMP1 FASTKD2 PDAP1 ZNF280A GTPBP10 DNAJC1 PPP1R12A UBAP2L DDX41 SNRPD1 RGPD5 CIRBP GRK7 SMARCD2 C4B CCT8 SUPT6H PPP1R3A TARS1 RPA2 HSPB9 CCT6B ATP6V1C2 DNAJA2 POLR3F WDR4 CERKL PFKFB2 MYO1H NUDC ATP6V1G2 NDUFA9 FTSJ1 EIF2S3B PDIA5 HDGFL1 DLG5 DUSP29 OLA1 ARHGAP26 NTN4 SYNE3 NMT2 ELP2 CSNK1A1 POLR2J SDCBP2 DHRS4L2 BIN2 TMEM33 NSUN5 CAMK2A EEF1D PLEC TTN LMNB1 PPP2CB ADARB2 DHX37 MYH7B NAA10 LMNA UQCRFS1 ZFR2 BOC PNPLA6 CERK H3C14 BCKDHA CSTF3 LAMA2 BIN1 ASTE1 TFB2M IGSF22 PLIN5 GSK3B MAP2K2 TOMM20 GALNT5 DNAJC15 TRMT13 SGPL1 SRP54 MMP8 SPEG SMARCA2 VRK2 HDGFL3 LSM4 SF3B4 NCKAP1L PPP1R12B PRKAG1 CARS2 ESYT3 KLC3 TUBB GLRB SSR3 CPA1 SYNE2 ECD SLC27A4 NOC4L CYP27B1 EEF1G ARPC4-TTLL3 NDUFA10 PPIP5K2 IPO4 IMPDH2 NDUFA13 CYP3A43 CLEC9A MTREX ABLIM3 MYBPHL GTF2H1 DDX20 PEX1 ARPC1A TUBG2 NAPRT CLK4 H3C10 NEDD4 FGA CES3 PPP2R5A KIF2B TSLIG3A CMTR1 VRK1 RPP30 HYPK THUMPD1 HARS1 ATL3 UBE3B EIF4A3 AP1M2 ARAP3 RBM4B STAU1 LIPJ FBXW7 MYH8 CCT5 CPT1A CHLSN CBX6 CTSS CRYAB BRD1 COLEC10 PHKB PDK4 PNO1 MAPK10 RFC4 IPO7 HSPB3 OTUD1 LIPK TOP3B CLMN PRDX1 MYH14 SIAH2 CDON EIF3L CDC73 TPO ACTC1 SKIC8 TUBA8 NAP1L2 ITK KIF2A ZFR PDPR GALNT12 TRMT61A SEC13 SRSF2 CYP24A1 DBT NPEPPS EVPL SMYD2 WNK3 TMEM208 PPP2R1B EIF3C SEC22A RANBP1 R3HDM2 LANCL1 PPP2R3A ERI1 ANPEP CPA6 WDR48 SCAPER ZNF280B PIDD1 DDX46 RYR2 LAMA5 DDX31 NDRG4 XRN2 POLR2J2 SYTL5 PRKAR1B UGT2B15 SYTL1 OSBPL10 SF3A2 GLUD2 SERPINF2 SSR4 ECSIT CHI3L2 ALDH1L2 PSD4 TOMM70 OBSCN DSP PSMD6 OTUD4 NAA25 C2CD3 NGDN DDX1 HMCN1 ARID1B CLPP LAMA4 ZNF280C RBM6 MSS51 DYNC1LI1 CKAP5 ENTPD6 H3C12 PACSIN3 MAP1S ENTPD4 DHX15 ACTA1 SYT5 ZNF609 RNASEH2A ZMYM2 H3C1 GRK6 TNNT2 POTEJ PPP1R10 EIF3J RAD21L1 PCCA MYH13 INPP5K COA6 UBE4A NOL6 COL19A1 UBLCP1 DUSP23 SMU1 NDRG1 SKIC2 THEM6 H3C7 PCYT2 CPB2 RTCB TUBB8 DDX53 NSUN2 THG1L RNPC3 GSPT2 NIPSNAP2 LPIN1 SSRP1 WNK4 H3-5 ACOT9 OSBPL11 PFKL NOMO3 RFC5 UQCRQ MED14 GLYATL3 GNB2 SDF2 SBNO2 MSI1 PSMD2 PTPRK CCT2 RPTOR WRN AP1M1 TAOK2 POTEF AGAP1 SNRPB2 SLC12A4 ITSN1 CHMP3 SF3A3 PPL TDRD3 TUBA1A RRP7A REPS1 IPO8 PLS1 EIF4E2 BAZ2A NUAK1 MTIF2 OPA1 MAP4K3 OGDHL MECR ZNF511 WDR6 ALDH9A1 GRK5 G3BP1 WDR62 TUBB2B PIK3C2B MCTS1 SSR1 PYCR1 MTM1 BBX CPSF2 LIPA CDC40 TNNT1 ACTR10 PSD3 MARK3 EIF5B DNAJA3 SMN1 LYAR FBXL19 ABCG2 GFPT2 ESF1 PIP5K1C SYTL4 RNF112 DHRS2 PIWIL3 RBMS2 PPP2R5B ASAP2 BTF3L4 BICC1 INTS11 RAN RDX SDCBP EIF3H GTF2E2 MYO1A RER1 RPRD2 NDUFB9 SLC25A22 MARK2 CCT7 ADARB1 MRPS10 PRKCH SYT4 H3-3A PDCD4 NUMBL LNPEP VARS1 FARP1 MAP4K1 DDX3X MICU3 ABLIM2 PPP1R3E COLEC11 UBE2D1 USP39 ABCD4 ETF1 PIWIL4 POLR2C SSBP4 EIF2B4 EIF3G COL4A1 ELAVL1 LCP1 SYN1 CORO2B MPHOSPH10 DUSP26 CBX2 DRAP1 PARVA DRG2 HCFC2 HNF4A BLTP3B HIVEP1 MPP3 PIP5K1A DNAJB5 MYBPH MED30 HNRNPD BTRC ANK1 SMARCB1 TAOK3 NOMO1 LIPN AP4B1 TMCO1 AIMP2 H3-3B OSBPL8 APOB IPO9 RBM12 IDH3G PGLYRP1 QTRT2 DCTN5 THOC1 MYLK HSPH1 REST PARP2 FRMD7 MAT2A LRPAP1 TARDBP MRM2 B4GAT1 NEDD4L ATE1 IDUA MYO3A ALG13 LONP1 POLR2L EIF5 SERBP1 SMC2 GPAT4 PEX6 HMGB2 C2CD5 PSD MYO1C GNAT2 STON1 EHD1 NPHP3 CPT1C SYN2 AP3M2 BPTF EXOSC6 CAD USP5 ERAP1 FUS GALNT13 WDR37 PELO PUS10 CAMK2G KPNA4 TDP1 HSD17B12 ADD2 ARHGEF17 BRPF3 MTA3 AP3B1 PRMT8 NAA50 H3C3 UGT2B11 CYP3A7-CYP3A51P TRIP13 OTUD6B PRKAR2A OGDH TIMM44 MKNK2 EIF4G3 CTSF ELAVL4 TUBA3C RASSF3 RTN3 PPIE NUP205 NKRF MRRF C9orf85 CYP27C1 WARS2 PPP1R3G ETNPPL MTFMT POLA2 PIP4K2C PTPRU SYMPK TUBB2A PRKG2 AP2A2 ABAT ACAD9 HCFC1 LANCL2 NDRG3 MGAT1 TRMT2B MAP2K6 RPA3 PPP1CB POGZ ASAP3 CHMP4A SFTPD NACAD ERP44 RIOX1 PRPSAP2 RNASEH2B PFKM PRKRIP1 NOB1 FERMT1 METTL17 UTRN FRMPD3 CAMK2B HSPB7 MYO1F MADD GIGYF1 MED1 NAA15 SIN3A CPB1 KPNA6 TRIP12 TARS3 RBBP7 HDGFL2 UGT1A7 NDUFAF6 METAP1 CYP3A5 KDM5C CLK1 ERI3 ACTG2 TIMM23 PTPRA AKAP1 DUSP3 SMARCA5 KPNA3 UGT3A1 SRSF10 NDUFAF7 CC2D1A PRKD3 PHOSPHO2 MICU2 CSTF2 ACACA RPA4 POR WASF2 DDX43 PSMD11 SMARCC2 DOCK9 ERCC3 PYCR2 LSM2 LAMB3 WASL ME2 KDM5A DDX5 HNRNPA1 DNM2 MTMR11 NAP1L1 ROCK2 MMS19 SNRPF KPNA5 METTL1 HSPA4 THOC6 ARPC4 CRIP1 KDM7A WASHC5 THBS1 EZR PPP2R2D ARAP2 PRPF3 EXOSC7 RBM26 PARVG CCT4 PIK3C2G LIG1 OSGEP KDM5B EIF3A KLC4 PHF8 NUMB CD109 TRMT2A PLCG1 GAPDHS ERAL1 UGT3A2 SUCLA2 YTHDC1 KIF5A UBAP2 TUBAL3 PRPF31 CSNK2B GATAD2A COL4A4 PLIN3 CHMP2A MED17 RCL1 PPP1R3F VPS4A CHI3L1 VCL CYB5A LANCL3 MORF4L1 GRK1 GNL1 H3C15 WDR33 CES5A FGL2 ZNF608 PRIM1 CPSF3 RRBP1 CES1 MRPS2 CPA5 MRPS18C LAMC3 GRK4 CBX1 TSLIG3C HNRNPA2B1 RNF20 PPP2R2A RNF103-CHMP3 CHMP1B HSDL1 PAPOLG SNRNP40 AP1G2 DNAJA4 LYRM4 PIN4 LTN1 EEF1B2 PSD2 MTG1 KPNB1 NACA POP5 LVRN MDGA1 FCHSD2 MTCL3 APOOL H3C4 EIF4G2 GMPR SEC16B CARMIL1 PPIL3 RXRA ERI2 PFKP PGLYRP3 NSUN4 UGT1A5 LAMB2 ARPP21 RNGTT EXOSC2 STK10 SYTL2 MTHFD1 CPA4 ACTA2 MYO5C RNASEH1 HABP4 MTA2 SLC12A6 ACAA2 EIF3F GNA14 SNRNP200 FNDC3A OXSM WDR5 ASAP1 COQ4 TEC SLIT2 USP7 CYP3A7 PUS3 RGPD6 MTMR2 PAFAH1B2 CTSK TUBGCP2 ILK THBS2 AP3B2 EIF3K TUBA4A CSNK1A1L KIF4B EIF4A1 SRRT ATP6V1C1 URB1 MORN4 MARK1 TXK RBM14-RBM4 AK1 CORO1B UGT1A6 UBE2T DHX29 ZMYM1 POTEI OVGP1 TFB1M ALDH6A1 MMP15 ZCCHC8 HARS2 EIF4ENIF1 DALRD3 ARHGAP40 PGAP1 UGT2B17 ACADVL PRMT1 UBE2D2 SPON1 NAA30 NARS1 PHKA1 GNB4 EYS ATAT1 B4GALT7 NUAK2 GALE DHRSX AP2A1 PRPF4 RPN1 FADS2 RYR1 SMC1B TINAG CARMIL2 PNPLA7 NOM1 UBE2D4
Column: 41467_2021_27192_MOESM12_ESM.xlsx-pIC-Human_Symbol
Caption: Ortholog Prediction Tool (DIOPT)51. Comparison of all enriched proteins, independent of bait specificity, identified **9**  Supplementary Data 9

Genes (13): ACAA2 SDF2L1 SDF2 RNASEL TUFM HSPD1 HSPE1 INTS3 IDH3B EIF6 ABCF1 IDH3G ATP5F1A
Column: 41467_2021_27192_MOESM11_ESM.xlsx-25oA-Human_Symbol
Caption: also identified in mouse and 44% in flies, respectively (Fig. 2a and Supplementary Data **8**)  Supplementary Data 8

Genes (194): CNOT3 RPS27 SNRPD2 RPS8 KPNA4 PUS10 H3C15 HNRNPR DAZAP1 EIF3G LSM7 SNRPE RPS10-NUDT3 XTBD1 EIF4A1 RBMXL1 EIF3I RBMS1 EIF3M H2BC21 GEMIN7 RPS6 NELFE EEA1 KPNA6 RACK1 PABPC4 UTP14A EIF4E3 LSM1 DHX15 P4HA3 SRRT EIF3C SNRNP70 H2BC13 NCBP1 SNRPG RBMS2 EIF4EBP2 SNRPN RBMY1A1 IFIT3 RPS5 H2BC14 RPS24 H2BC18 DDX20 H3C6 SNRPD3 GEMIN5 YBX1 H3C7 EIF4G1 NCBP3 RBMX SNURF EIF3B H3C8 EIF4EBP1 H3C4 EIF3CL AGO4 DHX36 PARN IFIT5 SMN1 XRN2 H3C3 PABPC3 RPS25 LSM6 EIF3E EIF3D DNAJA2 DNAJA1 MSI1 H3C12 EIF4E RPS28 H3C13 EIF4EBP3 EIF3L CDKN2AIP RPS14 RPS10 IFIT1 PRMT5 LSM3 KPNA3 LARP1 H2BC3 RPL34 H2BC5 AGO1 EIF3J AGO2 APTX H2BC12 RPS23 RPS20 H3C14 RPL14 RPS15 MSI2 EIF3F CMTR1 PDAP1 ZNF277 RBMS3 KPNA2 RBMY1F RPS21 RPS29 H3C1 EIF3H RPS19 KPNA5 GEMIN6 RPL8 GEMIN4 H3C10 DNAJA4 LSM4 RPL24 PABPC1L2B H3C2 CLNS1A EIF4E1B AGO3 EIF3K MOV10 SMN2 R3HCC1 MRPL14 H2BC15 H3C11 LSM2 SSB HNRNPD RPS16 H2BC11 RPL4 QKI EIF4G3 RIGI IFIT1B H2BC26 YBX3 GEMIN8 CASC3 PATL1 RPS7 CLPB RBM45 INTS3 RPS17 SNRPA GEMIN2 RPSA H2BC9 RBMY1B SRSF3 RPS3A SYNCRIP RPS15A HNRNPAB SNRPB NELFB NCBP2 XRN1 SRSF7 SNRPA1 TXN RPS12 PHAX KPNA1 SNRPB2 PABPC1L EIF4A2 PABPC1 RPS18 STRAP H2BC17 CMTR2 EIF3A SNRPD1 SNRPF UTP14C RPL18A RPS2 RPS3 EIF4ENIF1 RPS13
Column: 41467_2021_27192_MOESM11_ESM.xlsx-dsCAP0-Human_Symbol
Caption: also identified in mouse and 44% in flies, respectively (Fig. 2a and Supplementary Data **8**)  Supplementary Data 8

Genes (49): HNRNPAB DAZAP1 ATP5F1D TSEN34 XRN2 RBMS3 TSEN15 RIGI RBMS1 RBMS2 KIF2B LSM6 TSEN2 PARP1 SSB RPL4 PEX1 ATP5F1B ATP5F1A DNAJA2 AGO1 APTX MTREX HNRNPD CLPB IFIT1B KIF2A NTPCR RPA3 XTBD1 XRN1 SUB1 AGO3 KIF2C ATP5PO DNAJA1 LSM3 QKI CDKN2AIP PCF11 TSEN54 AGO2 CLP1 IFIT5 DDX46 IFIT1 DNAJA4 AGO4 PATL1
Column: 41467_2021_27192_MOESM11_ESM.xlsx-dsPPP-Human_Symbol
Caption: also identified in mouse and 44% in flies, respectively (Fig. 2a and Supplementary Data **8**)  Supplementary Data 8

Genes (216): GEMIN6 EIF4A3 LSM11 EIF3A ALDH3A2 PPP2R1A RPS10-NUDT3 H2AC13 VIM AHCTF1 H2BC18 LSM8 H3C12 H2AC6 ELAVL1 LMNB1 HNRNPCL2 H2AC14 EIF3J WIZ SRSF5 BCL2L2-PABPN1 H4C6 H3C6 EIF4EBP3 MATR3 PHAX H4C4 KPNA5 H3C8 H1-4 TIFA H2AC15 H2AC16 H4C13 CDKN2AIP H2AC8 EIF4A2 PABPC1 SRSF7 SNRPD2 RCC1 GEMIN4 SNRPB NELFE EIF3CL H2AC21 HNRNPCL4 H2AC7 H2AC25 TRA2A H2AC17 H2AC4 CMTR1 H4C5 EIF3F SNRPC EIF3M PRPF4 H4C14 H2AC18 PABPN1 H3C3 H4C12 PLEKHA2 HNRNPC H2AC20 DAZAP1 SRRT SNURF SMN2 ALYREF RALY H4C9 MVP H4C3 SRSF1 EIF3H H3C15 EIF4G3 SRSF6 SNRPA1 EIF3G EIF4EBP1 H2BC15 SNRPG HNRNPD RACK1 NELFCD SMN1 ZC3H18 ANKFY1 H3C7 KPNA1 RPL18A IFIT3 GEMIN7 H2BC17 H1-3 H2AC19 H3C10 EIF3L H4C7 PABPC1L H2BC11 HNRNPA0 PABPC1L2B HNRNPA1 HNRNPA3 WDR77 RPS10 ELAVL4 EIF3K SNRPF PABPC3 EIF3C EIF3I RNMT H4C2 H1-0 DDX20 H2BC13 KPNA6 RBMY1A1 EIF3E PABPC4 H3C14 TXN KPNA3 H3C13 H2AC11 HNRNPCL1 RBMX XRN1 H2BC12 H4C1 MSI2 NCBP1 SNRPN H2BC14 RAMAC EIF4ENIF1 LMNA SNRPB2 H1-1 CMTR2 XRN2 SNRPD1 TRA2B H2AJ DHX9 H4C16 HNRNPCL3 PRMT5 LMNB2 HNRNPA2B1 EIF4E DDX17 NELFA STRAP DHRS7B H2AZ2 H3C11 RBMY1B H2AX HNRNPR RBMY1F EIF3B RCC2 H3C4 H2BC9 H1-2 H2AZ1 HNRNPA1L2 SRSF3 SNRPD3 H4C15 PPP2R1B GEMIN5 MSI1 H2BC3 CLNS1A DHX15 SNRPE H2BC5 SYNCRIP EIF3D H4C8 EIF4EBP2 EIF4E1B RPN1 KPNA4 H2AC1 H3C2 SNRNP70 IFIT2 NELFB SNRPA KPNA2 NCBP2 H2BC21 H2AC12 NCBP3 H2BC26 GEMIN8 H4C11 GEMIN2 EIF4A1 H1-5 RBMXL1 H3C1 EIF4G1 LARP1 CSNK2B PARN DDX5
Column: 41467_2021_27192_MOESM11_ESM.xlsx-ssCAP1-Human_Symbol
Caption: also identified in mouse and 44% in flies, respectively (Fig. 2a and Supplementary Data **8**)  Supplementary Data 8

Genes (149): GEMIN6 EIF4EBP1 RPS28 SRSF1 RNMT ALDH3A2 PPP2R1B SMN1 YBX3 SRSF5 SNURF DHX15 EIF3F EIF4EBP3 GNB4 SRSF7 IFIT3 HNRNPA2B1 RPS12 SRSF3 SNRNP70 EIF3H NCBP1 SNRPA DDX20 YBX1 LSM4 RPS15 PABPC1 POLR2E SNRPD3 STRAP KPNA6 TMX3 EIF4G3 SMN2 PPP2R1A RPS10 GEMIN7 EIF4EBP2 SNRPF KPNA1 EIF4ENIF1 CTNNBL1 SNRPD1 PABPC4 DDX6 EIF4E EIF4A1 EIF3CL PRPF4 RACK1 RPS2 CLNS1A EIF3G RPS9 EIF4E2 GNB1 NELFA RAVER1 PLEKHA2 SNRPC TRA2B PARN EIF4A2 KPNA3 EIF3B ALYREF SNRPG RPS3A SGPL1 GEMIN8 RPS19 MRPS30 GEMIN2 EIF3C XRN2 TIFA PABPC1L SNRPN NELFCD NELFE NCBP2 LSM11 ZNF277 GNB2 SRRT KPNA2 ZC3H18 RPS15A PTK2 TXN TRA2A IFIT5 EIF3D PRMT5 EIF3J RPS14 EIF3M PDAP1 EIF3A PABPC3 CBR3 RTN4IP1 EIF3K EIF4E1B H1-1 RPS5 PABPC1L2B CMTR1 EIF3E SNRPB RPSA SRSF6 RCC2 ANKFY1 GEMIN4 GEMIN5 NELFB EIF3L GNB3 KPNA4 SNRPB2 PTK2B WDR77 ZC3HAV1 PHAX IFIT2 ISYNA1 RPL18A IFIT1B IFIT1 EIF4G1 CBR1 EIF3I KPNA5 TP53I3 LARP1 FBL MOV10 CSNK2B RPS10-NUDT3 NCBP3 DHRS7B SNRPD2 RPS13 SNRPE SLC25A3 CMTR2
Column: 41467_2021_27192_MOESM11_ESM.xlsx-ssCAP0-Human_Symbol
Caption: also identified in mouse and 44% in flies, respectively (Fig. 2a and Supplementary Data **8**)  Supplementary Data 8

Genes (128): PHAX IFIT1B ALYREF KPNA5 H2AC18 H2AC16 IFIT2 GEMIN6 PRPF4 DHX15 GNB3 GEMIN5 DDX20 MRPS30 GNB4 CSNK2A3 H2AC6 TIMM50 SNRPD2 ANGPTL2 NELFCD SNRPB2 KPNA1 PABPC1L2B WDR77 NELFE FBL H2AC1 POLR2E IFIT1 NCBP1 H2AC15 PHLDB1 EIF3K GEMIN7 SNRPF HNRNPA2B1 EIF4EBP2 TRA2A EIF4ENIF1 SORL1 SGPL1 XRN2 CSNK2B SNRPB H2AC20 KPNA2 H2AC4 H2AC7 H2AJ GEMIN8 H2AC12 NCBP2 EIF4E1B SRSF3 TIFA PABPC4 IFIT3 GEMIN4 TXN RNMT TMX3 EIF4EBP1 NCBP3 MVP ANGPTL5 LSM4 H2AC19 H2AC8 PABPC1L NELFA ZC3HAV1 GNB2 KPNA3 CMTR1 EIF3G EIF4G3 GNL3L KPNA6 SNRPN CLNS1A PABPC1 CLPB SNRPC PRMT5 GEMIN2 ZC3H18 H2AX SMN1 SNRPG H1-1 LARP1 KPNA4 H2AC25 H2AC11 EIF4G1 STRAP CSNK2A1 H2AC21 SNRNP70 SNURF RAN CSNK2A2 ISYNA1 LSM11 XRN1 SNRPD3 NELFB EIF4E DHRS7B SRSF1 TRA2B ALDH3A2 SNRPE GNL3 H2AC17 SNRPA H2AC13 SMN2 CMTR2 EIF4EBP3 SNRPD1 H2AC14 SRRT IFIT5 PABPC3 PARN GNB1
Column: 41467_2021_27192_MOESM11_ESM.xlsx-ssCAP-Human_Symbol
Caption: also identified in mouse and 44% in flies, respectively (Fig. 2a and Supplementary Data **8**)  Supplementary Data 8

Genes (125): VWA8 KIF3C MYO1B ATP5MG MYO1F RACK1 ATP5MGL KIF4B SNRPD1 KIF2A RAD51 H1-3 PA2G4 RPL36 GTF2H2C_2 GTF2H5 HTRA1 ATP5F1C DHX15 RDH11 ATP5PD RBMS2 DDX54 PUF60 PCF11 KIF3B HELZ2 MYO1D ERCC3 XTBD1 DCAKD TSEN34 RDH14 PPIB RPL30 HNRNPD KIF23 SRSF6 MYO1E YWHAG CLP1 RAD51C ATP5PB SNRPD2 NCBP1 KIF14 H1-2 NELFE KIF2B RBMS3 MYO1A MRPS30 SRSF5 SNRNP70 XRN1 SGPL1 ATP5F1B ASCC1 XRN2 PEX1 PYGM DDX46 H1-1 KIF5B TRIP4 NTPCR SHCBP1 CLPB DDX1 GTF2H2C RPLP1 CDKN2AIP RIGI KIF2C GTF2H2 RTCB LARP1 EIF6 HTRA3 RACGAP1 PABPC4 SLFN5 RDH12 CEP89 ABCF1 HTRA2 SNRPN KIF4A NCBP2 MYO1C ATP5F1A RTRAF MT-ATP8 KIFC3 RAN PEX6 ATP5F1D GTF2H4 SNURF MOV10 RAD51B KIF5A YWHAH RBMS1 CMTR1 ATP5ME KIF15 ATP5MF TSEN54 MYO1G PYGL TSEN15 SNRPB ASCC3 SRSF1 PABPC1 KIF5C ZC3HAV1 ATP5PO SRSF11 KIF22 ATP5PF TSEN2 PYGB RDH13
Column: 41467_2021_27192_MOESM11_ESM.xlsx-ssPPP-Human_Symbol
Caption: also identified in mouse and 44% in flies, respectively (Fig. 2a and Supplementary Data **8**)  Supplementary Data 8

Genes (294): H2BC18 H3C13 SNRNP27 SRRM1 NUDT21 RFC3 FUS HNRNPCL3 CMC1 PARP2 DDX20 CHAF1A NKRF EIF1AY U2AF2 MOGS SDF2 UBAP2L SNRPN H3C12 U2AF1L4 EWSR1 MYO1D SERF2 SLC25A6 POLR2A FUBP3 RBM27 H2BC26 CHTOP SYNCRIP MYO1C RFC4 POLR1G RPL22 DDX5 RPS3 POLL EIF4G1 IFIT1 RBMY1A1 PRPF38B H1-4 H2BC12 H3C3 H3C6 TAMM41 CELF1 ACTA1 H2BC15 FAM32A HNRNPA2B1 H2BC21 EDF1 TCOF1 DNAH17 DHX37 RPS14 DHX58 TOP2B NOLC1 PUM2 UBTF RBMX RPL7A PIN4 NSUN2 WDR33 SAMD9L H1-2 H3C7 LSM14A RFC2 MRPS12 MYO1B HMGN2 MITF RPL22L1 IFIT1B RAVER1 CREM H2BC5 MYO1G SAMD9 RBM14-RBM4 ZCCHC4 DDX6 ACTG2 ACTC1 HNRNPR H2BC17 IGF2BP2 SERBP1 DDX1 DDX3X DAZAP1 H2BC3 USF1 FRG1 POLR1E HNRNPA3 EIF1AX RNASEH1 PTPN11 SNRPC INTS1 CMC2 RBBP7 H3C1 AFG3L2 ATF1 RPL13 ZC3H18 EPRS1 MSI1 NUFIP2 MYBBP1A KNOP1 LYZ H3C14 SLC25A31 POLR2B EEA1 RPS27 RBMY1F HMGN4 JUNB RPL31 HNRNPCL2 TAF15 MYO1E ZMAT3 PTPN6 DDX21 ACTBL2 NPM1 RPL15 XRCC6 HNRNPC CELF6 TRIM56 RRP1 JUND CPSF6 UNK HNRNPCL4 JAK1 RPL21 LUC7L3 YTHDC2 RPL12 SHMT2 ATXN2 LARP1 LUC7L RBM26 EIF4G3 DDX17 LOC102724594 RTCB LSM4 JDP2 SLC25A4 RRBP1 SPECC1 CPSF7 NUP153 ACTG1 RPS21 GNA13 RRP1B SNRNP70 RBMXL1 MOV10 LUC7L2 FEN1 ACTB SERF1A TSLIG3A CREB1 H2BC13 SDF2L1 MTG1 TOP2A ZNF385A RBM14 H1-0 DDX3Y IFIT5 RBM47 PSPC1 PRPF38A POLR1H RFC5 UNKL RPS9 DNAH9 XRN1 CYCS EIF4H HNRNPCL1 RBMY1B NIFK SERF1B UBAP2 KHDRBS1 ZNF346 APTX CD74 H1-5 RPS8 CDKN2AIP H3C8 DRG1 RPL10A ATP5IF1 HNRNPUL1 FMC1-LUC7L2 H3C10 TOP1 XRN2 SNRPB CAPRIN1 GNA12 LRRC59 SHMT1 U2SURP EEF1A1 H2BC14 RTRAF H3C4 SNRPF PPIB CHAF1B SGPL1 MSI2 U2AF1 HNRNPA1L2 RFC1 HNRNPK SEC61B FKBP11 ACTA2 CELF2 CKAP2L RBBP4 H2BC9 TOP1MT JUN IGF2BP3 H3C11 GMIP TMA7 MYO1F STAU2 SARNP KLF13 EIF4B H3C2 SFPQ RCC2 SNRPD3 H3C15 SSBP1 RPL34 SF3B4 ILF3 DRAP1 TRIR EEF1A2 MAP4 SNURF STAU1 NONO RPSA H2BC11 ALYREF ZC3HAV1 SLC25A5 DHX30 GAR1 HNRNPA1 EHMT2 MYO1A RPS13 PDCD11 XTBD1 PRKRA LSM14B DHX9 AVEN KHSRP APEX1 IGF2BP1
Column: 41467_2021_27192_MOESM11_ESM.xlsx-RNAISD-Human_Symbol
Caption: also identified in mouse and 44% in flies, respectively (Fig. 2a and Supplementary Data **8**)  Supplementary Data 8

Genes (430): TOP2B XRCC5 H3C6 MFAP1 H4C16 LSM14A RFC5 HNRNPCL1 SPECC1 H4C15 PAX6 HNRNPR LARP1 WRN RPL10A SEC61B PNKP H2AJ RPS27 KNOP1 HNRNPUL1 HMGN4 XRN1 HNRNPCL3 REEP4 ZNF24 PHF2 ZNF165 RPS19BP1 NOP2 HMGN2 CMC1 MTG1 H3C12 H4C12 TCOF1 UHRF1 ACTG2 TSLIG3B H2AC19 PHF6 RBM14 PTPN6 H2AX HMGA2 STAU2 XPA H2BC11 H2AC20 PSPC1 HNRNPC ZSCAN21 PIN4 ZSCAN31 H4C5 PKLR OGG1 CCNT1 RTCB NPM1 SYNCRIP TRMT6 RPL14 H1-0 U2SURP PARP3 ZBTB17 FOSL1 SNRPB MAX USF1 NR2C2 H2BC18 DDX1 HIC2 POLR2A RPS13 LYZ ZSCAN26 EEA1 RFC1 RBM26 LSM14B H2BC17 TRPS1 SPI1 SERF2 H2BC5 RPL32 H1-4 GLUD2 H2BC3 TMA7 H4C1 ACTG1 INTS7 H2BC9 C19orf53 H4C14 BLM ZSCAN32 RCC2 NONO IFI16 CLYBL GNA13 NUP153 EIF4B LRRC59 CUX1 CPSF6 TEFM UTP14C PBX3 CIC HOXB4 NUMA1 GATAD2A RBPJ TFEB MLX DYNLL2 FMC1-LUC7L2 MEF2C DRAP1 H2AC13 POLB SNRPF LUC7L CAPZA2 PRPF38B RBMXL1 THOC2 NUDT21 PTPN11 GAR1 RFC2 H2AC11 NOP56 FEN1 POLR1E PCDHGA3 RPL27 H3C7 H3C1 PBX2 SF3B4 TSLIG3A H2AC6 EIF4G3 ERH KDM7A YWHAE RPL22L1 TRMT61A H2AC14 RECQL PRPF38A POLR3A NSA2 ATF2 UBAP2 SERBP1 CDKN2AIP LUC7L3 LSM4 ACTC1 TOP2A TAMM41 RPLP0 CYCS LUC7L2 H4C2 TOP1 H4C6 H2AC7 DRG1 MITF HNRNPK RBPJL INTS12 NTHL1 PPIB POLR3E THYN1 PRKRA DDX6 RBMY1F EWSR1 RRP1B H2BC21 H2BC14 RPL30 ZSCAN9 POLK N4BP2 ATXN2 HHEX SAFB2 WIZ MGME1 SNURF POLR2B MRPL14 SNRNP27 SNRPC RFC4 POLR3D HMBOX1 H2AC8 PHF8 TFCP2L1 NOLC1 H3C8 INTS2 EIF4H ZC3H18 TRMT1L RPS14 H1-3 H1-5 RBBP4 NRF1 XRCC6 PPP1R10 DDX21 AFG3L2 HSD17B12 DDX56 H2BC12 RAVER1 MAP4 MEF2A FIZ1 RPL22 BANF1 H4C4 ACTA1 CHTOP HNRNPCL2 ZNF396 STAU1 POLR3GL MYBBP1A H4C13 APEX1 ZNF500 H2AC12 POLL H1-1 RECQL5 ZNF232 TDG MNDA INTS4 H2AC25 H3C10 IGHMBP2 REEP1 H3C11 H2BC13 ATF3 JUND RPL24 RPS15 CKAP2L H2AC18 ILF3 ATF7 INTS1 HNRNPCL4 H3C3 MLXIP RBM27 H4C9 H4C11 RPL13 RPS12 SERF1B XTBD1 RBM14-RBM4 EIF1AX RPL12 RPL37A C14orf93 AIM2 H2AC4 POLR2C SFPQ POLR1G ATF1 SERF1A CLASP1 YTHDC2 U2AF2 TIMM8B UBAP2L JDP2 SCAND3 GNA12 INTS8 JUN FAM32A AVEN XRN2 MOGS PIMREG ATP5IF1 BCL6 PLCB4 JUNB H4C7 POLR1H POLR3B POLR1C TFCP2 TOP1MT H2BC26 UTP14A NKRF SAFB POLR3H NFAT5 RBBP7 SGPL1 CLASP2 EIF1AY SRRM1 ZSCAN16 REEP3 TIMM8A H1-2 POLR3G CHFR RBMY1A1 ASPH PCLAF UBP1 FUS CREM CUX2 CPSF7 H3C13 H3C14 ACTBL2 CCNT2 PDCD11 PARP2 CAPZA1 MLXIPL GLUD1 CAPRIN1 CMC2 FOS HOXC4 NUFIP2 DYNLL1 H4C8 INIP TRIR H4C3 PLEKHO1 POLR2L RPL29 INTS3 RRBP1 POLR3F SNRPD3 POLR2E DHX58 FOSL2 RBMY1B ACTB RFC3 PYHIN1 UBA52 SNRPN REEP2 DR1 MEF2D H2AC15 ZNF638 TAF15 H3C4 POLR1D EIF4G1 CREB1 KHSRP PRC1 RPL21 TFE3 PKM H3C2 RSL1D1 SNRNP70 KHDRBS1 H2AC21 RTRAF ACTA2 YWHAB EDF1 RPL35 POLR3C EHMT2 DNTTIP2 CREB5 SLTM PKNOX1 CAPZB RBMX FKBP11 H2AC16 H2AC17 PLCB1 RRP1 PLCB3 CHAF1B WDR33 RPL15 H3C15 H2AC1 ALYREF H2BC15 MKI67 POLG DNPEP ZSCAN23 DNAJC9 POLR3K YWHAZ
Column: 41467_2021_27192_MOESM11_ESM.xlsx-dsISD-Human_Symbol
Caption: also identified in mouse and 44% in flies, respectively (Fig. 2a and Supplementary Data **8**)  Supplementary Data 8

Genes (214): H1-2 OAS3 PABPC3 HADHA PARP12 AHNAK PABPC1L PABPC1 POLR2A H4C6 DHX36 SMC2 EIF4A1 H1-3 DSG4 ACTBL2 THUMPD2 FASTKD2 H4C7 DNAJC2 MYH3 ADARB1 ARG2 ACTA1 NPM1 PRDX1 RBBP7 PPIB HADHB NUFIP2 PLCB4 LDHA WDR37 RBMY1A1 PLCB3 PAXBP1 RNH1 EIF2AK2 IQGAP3 GMIP MYH1 RPA1 MYH10 UBC EWSR1 ERI3 KHDRBS1 MYH7 ERI1 BLMH POLR2B PLCB1 YWHAE ZNF385A LDHB CALML3 H4C2 LDHC INIP PSMA3 POLR2E STAU2 SLC25A4 PABPC4 EIF4A2 ABCF1 H4C14 EIF2B4 TAOK3 MYH2 YWHAG SLC25A31 H1-1 LDHAL6A NOP56 VIM CAP2 POTEJ RBMX YWHAB EIF2S1 STAU1 MYL6B CRCP TFIP11 PABPN1 MTDH ACTA2 TARBP2 MYL1 H4C8 ARG1 DDX6 IQGAP1 ALDOC POTEE SLK TAOK2 ALDOA H4C12 DICER1 LYAR ADAR CDC5L POTEI PRKRA TAOK1 CTNNB1 MOSPD2 YWHAZ ACTG2 H1-4 MYH13 ILF2 ACTC1 ALDOB POTEF MYH4 H4C3 MYH6 H4C16 POLR3B H4C13 IQGAP2 POLR3D CAP1 HSP90B1 CDC40 PKM POLR1C TOP1 MYH8 ZC3H11A H1-5 RBMY1B RPS27A MYBBP1A MYH7B MYH14 POLR3F DSP POLR3C EIF2S2 RBMY1F ACAT1 POLR3H H4C4 BCL2L2-PABPN1 MYH9 TOP1MT POLR3E DSG1 DHX58 SUB1 KRT3 TTN LRRC59 POLR3G H4C5 PUM3 POLR3A PRDX2 PABPC1L2B ZNF346 H4C9 CALM1 POLR1D STRBP RBMXL1 JUP POLR3GL RBBP4 PAIP1 ADARB2 STRAP KRT76 SNW1 H4C1 PDIA6 H1-0 FNBP1L PLEC H4C15 DHX15 ZGPAT TAF15 ACTG1 CDKN2AIP MYL6 ILF3 HNRNPR PKLR STK10 UBB ACTB RIGI DHX9 XRN2 MYH15 POLR3K POLR2C ZFR H4C11 EIF2B3 CALM2 SLC25A5 CALM3 INPP4A MKRN2 SYNCRIP ZMAT3 TCOF1 CSDE1 POF1B
Column: 41467_2021_27192_MOESM11_ESM.xlsx-PAU-Human_Symbol
Caption: also identified in mouse and 44% in flies, respectively (Fig. 2a and Supplementary Data **8**)  Supplementary Data 8

Paper: PMC8636641 (part 2 of 3)
